Paper: PMC11466993
Source: Rummagene, which extracts columns of genes from supplementary tables. Genes are given as human symbols even where the study used another organism, and not in the table's order.

Column: 13402_2024_Article_943.nxml-Table_2-Substrates
Genes (21): SMARCC1, YY1, PRMT5, CARM1, GAPDH, KDM1A, NOTCH1, TCERG1, HSPA1A, NOTCH2, EP300, PABPC1, RB1, ARPP21, RUNX1, MED12, RPIA, NCOA3, MDH1, NFIB, PKM
